Paper: PMC11179423 (part 2 of 2)
Source: Rummagene, which extracts columns of genes from supplementary tables. Genes are given as human symbols even where the study used another organism, and not in the table's order.

Column: mmc5.xlsx-DMRs_Undiffvs1C-Unnamed_13
Genes (97): ACTR3B ADARB1 ADCY4 ADPGK AHI1 ARID4B ARMCX2 ASCC1 ATP11A BANP C1orf122 CAD CCDC57 CCNI2 CELF1 CEPT1 CIBAR2 CLCN3 CMC2 DDB1 DEAF1 DLGAP5 DPEP1 DPP9 DTNB EIF2D ENTPD4 EPS15 ERC1 EWSR1 FBXO42 FKBP1A FOXB1 FUT3 GAL3ST1 GMFB GPR18 HERPUD1 HIF1A HNRNPC HNRNPM INO80 IRAG1 KIAA1217 KLHDC4 KLK11 L3MBTL3 LGALS3BP LMF1 LTBP1 MED14 MEIS3 MGST3 MPRIP MRPS31 MTG1 MYMK NAP1L4 NDUFB9 NLRP2 NSMAF NUDCD3 NUP50 PASK PHF20 PRDM2 PSMA3 PTPRM RACGAP1 RANBP3 RDH13 SASH1 SFI1 SLC22A14 SLC25A17 SMAD3 SNRPA1 SPG7 SYNPO2L TBK1 THAP3 TIA1 TMEM63C TOP2B TRAPPC2L TRAPPC9 TRIM16 TUT7 VEZT VPS53 YWHAE ZHX3 ZNF28 ZNF322 ZNF516 ZNF638 ZNF827

Column: mmc5.xlsx-DMRs_Diffvs1C-Unnamed_11
Genes (497): ABCC6 ABR ACAP2 ACTN4 ACTR3B ADAM10 ADAMTS2 ADCY2 ADCY9 ADGRE2 ADK AFAP1 AFF1 AFF3 AGPAT3 AHCTF1 AKIRIN2 ALDH1A3 ALK ANAPC5 ANP32A AP4S1 APOLD1 APOO APTX ARHGAP25 ARHGAP26 ARHGAP27 ARHGAP35 ARHGAP42 ARID4B ARID5B ARMC3 ARMCX2 ARSK ASIC2 ATP2A2 ATP9A ATP9B ATXN1 B3GNT2 BANK1 BANP BBS9 BCAS3 BCORL1 BDP1 BEND4 BMS1 BORCS5 BRAF BRD10 BRIP1 BSND BTBD2 C16orf95 C19orf18 C2orf76 CACNA1A CACNA1D CACNA1G CACNG3 CAD CALN1 CAMK1D CAPN13 CARMIL1 CCDC146 CCDC3 CCDC42 CCDC57 CD38 CD72 CDC14B CDC42BPA CDC42BPB CDH13 CDH26 CDKAL1 CDKN1B CDS2 CEBPZ CELSR1 CENPP CEPT1 CERS3 CFAP46 CHFR CHRM3 CLCN3 CLEC16A CLSTN2 CMTM8 CNNM4 CNTNAP2 COMMD10 CPLANE1 CPLX1 CRYBG1 CSGALNACT1 CSMD1 CTDSPL2 CTNNA1 CTNNB1 CUX1 CYFIP1 CYFIP2 CYP3A43 DCAF1 DCTN4 DDX31 DEAF1 DENND2A DENND3 DEPTOR DGLUCY DIDO1 DIP2C DLG3 DLGAP5 DLST DMD DMGDH DMRT1 DNAH11 DOCK1 DOCK9 DOT1L DPP10 DPP9 DPY19L1 DST DYM DYNC2H1 ECE1 EEIG2 EFCAB9 EFS EIF2D EIF3A EIF4G3 ELOVL4 EML4 ENOX2 ENTHD1 ENTPD4 EPHB1 EPS15L1 ERC2 ESCO2 ESRRG EWSR1 EXD3 EXOSC7 EYA2 EZR FAM114A1 FAM193A FANCA FAT1 FBN1 FBXL17 FBXL20 FBXW11 FEM1B FGFR2 FHIP2A FNIP2 FOXK2 FREM2 FRMPD4 FZD5 GAL3ST1 GALNT17 GALNT18 GALNT2 GAN GLIS3 GNAL GOLGA4 GOLM1 GPHN GPR137B GRAMD1B GTF2H1 HHAT HIRA HIVEP3 HNRNPC HNRNPM IDH3A IFT140 IFT74 IGF1R IGSF3 IKBKE ING5 INPP5A INSIG1 INTS12 INTS14 INTS6L INTS8 IPO11 ISG15 ITCH ITGB1BP1 ITPKC JAZF1 KAZN KCNIP4 KDM2B KDM4C KIF13A KIF15 KIF25 KIF3B KLF12 KLHL29 KNTC1 KSR2 L3MBTL3 L3MBTL4 LAMA5 LARGE1 LARP4B LEPR LHFPL6 LINGO1 LMF1 LRRK1 LRRTM4 MAML2 MAMLD1 MAP3K4 MAP4 MAPKAP1 MARK3 MAST4 MAT2B MCTP1 MED27 MEGF11 MEIS3 MET METTL16 METTL8 MFF MGAT4A MICU2 MINK1 MKLN1 MLLT1 MMAA MOV10L1 MPRIP MRC2 MTMR12 MTMR14 MTRES1 MTUS2 MYO18A MYO18B MYO1E NAALADL2 NACC2 NCALD NCK2 NDE1 NDST4 NDUFAF6 NEBL NELL1 NFIC NOL4 NPAS2 NPAS3 NR1D2 NRDC NSD1 NSF NSMAF NUP205 NUP50 ODC1 OGDH OR7C1 ORC1 OSTM1 PALM2AKAP2 PAPPA2 PARD3 PARK7 PARP16 PARP9 PBX3 PCBD2 PCGF3 PCMT1 PDSS2 PDZD2 PEPD PFKL PHACTR1 PHF8 PHLPP1 PIK3CD PITPNA PITPNB PKNOX1 PLBD1 PLCB1 PLCB4 PLVAP PLXDC1 PMAIP1 PNPT1 PODXL POM121C PPP2R2D PPP2R3A PRDM16 PRDM2 PRKCB PRKCH PRKCZ PRKN PRKX PRLR PRR14L PRRC2B PRTFDC1 PRXL2A PSAP PSD3 PTCHD1 PTK2B PTPN11 PTPRO PTPRS PUM1 PUS1 RAB11A RAB2B RAB3IP RAB6A RAD21 RAD21L1 RAD9A RANBP3 RAP1GAP2 RASA3 RASL12 RBCK1 RBFOX1 RBM6 RCAN1 RCOR1 RDX RERE RGS7 RGS9 RIC3 RIMBP2 RING1 RINL RIOK1 RNGTT RORA RORB RPTOR RSL1D1 RUBCN RYR3 SALL4 SAMHD1 SAP130 SCAI SCARB1 SDK1 SEMA3D SEPTIN9 SERPINE2 SETD7 SFI1 SGMS1 SHANK2 SHROOM2 SIN3A SKI SLC22A15 SLC25A13 SLC25A17 SLC30A6 SLC39A4 SLC5A10 SLC6A18 SLC9A8 SLCO5A1 SMAD3 SMYD3 SMYD4 SNRPA1 SOX6 SPRED1 SPSB1 SRP9 SSU72 ST3GAL4 STIM1 STK24 STK32A STON2 STOX2 STX7 SUPV3L1 SYNE2 SYT2 TACC2 TAF3 TBC1D1 TBC1D22A TBC1D31 TBCD TBPL2 TBX5 TCF3 TCF4 TCF7L2 TENM2 TENT4A TERF2 TFAP2E TGFB2 TIAM1 TIMP2 TJP1 TMEM120B TMEM50A TNKS2 TNRC18 TNRC6B TP73 TPST2 TRAK1 TRAPPC10 TRIM3 TRPS1 TTLL9 TTYH2 TXLNG TXNRD2 UBR4 UBXN7 UGGT1 UHRF2 UNC13C USH2A USP12 USP13 USP32 USP43 VAV3 VPS13B VPS35L VPS8 WAC WAPL WDR7 WWC3 XKR6 XPNPEP3 XPO7 YAE1 ZBED4 ZBTB34 ZBTB40 ZC3HAV1 ZDHHC14 ZDHHC23 ZDHHC7 ZFR ZIC3 ZNF148 ZNF236 ZNF28 ZNF322 ZNF439 ZNF511-PRAP1 ZNF516 ZNF57 ZNF609 ZNF627 ZNF638 ZNF827 ZNHIT3 ZZEF1

Column: mmc5.xlsx-DMRs_Diffvs1C-Unnamed_13
Genes (49): ACTR3B BANP C19orf25 CAD CCDC57 CEPT1 CMC2 DLGAP5 DPP9 EHMT1 EIF2D ENTPD4 EWSR1 FANCA FKBP1A FUT3 GAL3ST1 HIF1A HNRNPC HNRNPM IDH3A ITGB1BP1 KLHDC4 L3MBTL3 LMF1 MAP3K4 MEIS3 MMAA MPRIP MTG1 NSMAF NUP50 PARP9 PPP2R3A PSMA3 RANBP3 RIMBP2 RIOK1 SASH1 SLC25A17 SMAD3 SNRPA1 UBXN7 ZNF28 ZNF322 ZNF516 ZNF638 ZNF827 ZNHIT3

Column: mmc5.xlsx-DMRs_Undiffvs4C-Unnamed_11
Genes (1510): AACS AAK1 ABCA13 ABCA4 ABCB4 ABCC12 ABCC4 ABCC6 ABLIM1 ABLIM3 ABRACL ABRAXAS1 ABTB2 ABTB3 ACOXL ACSL4 ACTN1 ACTN2 ADAM12 ADAM19 ADAM22 ADAMTS1 ADAMTS16 ADAMTS18 ADAMTS2 ADAMTS20 ADAMTS6 ADAMTSL1 ADCY2 ADCY4 ADCY7 ADCYAP1R1 ADGRA3 ADGRB1 ADGRD1 ADGRF5 ADGRG5 ADGRG7 ADGRV1 ADIPOQ ADRA1A AFAP1L1 AFF3 AGAP1 AGBL2 AGPAT3 AGTPBP1 AHI1 AIG1 AIM2 AJAP1 AK4 AK6 AKAP12 AKAP14 AKAP6 AKAP9 AKR1D1 ALDH1A3 ALDH1L1 ALDH7A1 ALOX5 ALPK2 AMELY AMMECR1 AMOT AMPH ANAPC1 ANK1 ANK2 ANK3 ANKDD1B ANKRD33B ANKRD44 ANKRD55 ANKS1B ANO10 ANO2 ANO6 ANOS1 ANXA13 ANXA4 AOAH AOPEP AOX1 APBA1 APBB1IP APLN APMAP APOH APOO APP AQR ARAP2 ARFGEF3 ARHGAP10 ARHGAP25 ARHGAP26 ARHGAP32 ARHGAP35 ARHGAP42 ARHGAP6 ARHGEF10L ARHGEF28 ARHGEF4 ARID1B ARID2 ARID4A ARID5B ARK2C ARL14EPL ARL15 ARL6IP5 ARMC3 ARMH4 ARSB ARSG ARSK ARSL ART3 ASAP1 ASB11 ASB3 ASB4 ASIC2 ASPH ASTN2 ASXL1 ASXL2 ATG10 ATIC ATOH8 ATP10A ATP11A ATP11C ATP13A4 ATP1A4 ATP2B1 ATP2B2 ATP2B4 ATP2C2 ATP5F1C ATP5PB ATP6V1H ATP8A1 ATP8A2 ATP9A ATRNL1 ATRX ATXN1 AUH AUTS2 B3GNT2 BABAM2 BACE2 BACH2 BANK1 BANP BARHL2 BAZ2B BBS9 BCAS1 BCAS3 BCAT1 BCL9 BCOR BEND4 BEND6 BICC1 BIRC3 BIRC6 BLK BLVRA BNC2 BPI BRINP1 BRINP3 BST1 BTBD9 BTF3L4 BTK BTLA C13orf42 C14orf132 C16orf95 C1orf94 C2CD2 C3orf49 C4orf50 C5orf63 C6orf58 C9orf152 CA5B CA8 CABLES1 CACNA1C CACNA1D CACNA2D1 CACNB2 CACNB4 CADM2 CADPS CALCB CALCOCO2 CALD1 CALN1 CALU CAMK1D CAMK2A CAMK2B CAMTA1 CAPN13 CAPN6 CARMIL1 CASQ2 CASS4 CASTOR2 CBFB CBLB CC2D2A CCBE1 CCDC149 CCDC171 CCDC192 CCDC197 CCDC27 CCDC69 CCDC91 CCL20 CCN4 CCNJL CD226 CD247 CD44 CD80 CD8B CD99L2 CDCA2 CDCA7L CDH10 CDH11 CDH13 CDH18 CDH19 CDH2 CDH26 CDH4 CDH5 CDH8 CDIN1 CDKL5 CDR2L CDS1 CDYL CEBPZ CELF2 CELF4 CELSR1 CEMIP2 CEP128 CERS6 CFAP47 CFAP54 CFAP61 CHAT CHD6 CHD7 CHODL CHRM3 CHRNA6 CHRNB3 CHRNE CHST8 CILK1 CIRSR CLCN4 CLCN5 CLIC5 CLINT1 CLMN CLNK CLSTN2 CLVS1 CMAS CMIP CMKLR1 CMTM8 CNDP1 CNNM4 CNOT12 CNTLN CNTN3 CNTNAP2 CNTNAP5 COBLL1 COL12A1 COL13A1 COL14A1 COL22A1 COL26A1 COL27A1 COL4A1 COL4A2 COL4A3 COL4A4 COL4A5 COL6A3 COP1 CORO2B CPA6 CPM CPQ CPS1 CPVL CRACD CRB1 CREB1 CREB3L2 CREB5 CRTAM CSF1R CSGALNACT1 CSMD1 CSRNP3 CST11 CTBP2 CTIF CTNNA2 CTNNA3 CTNND2 CTSL CTTNBP2 CUBN CUEDC1 CUX1 CUX2 CXCL12 CYFIP1 CYTIP DAB1 DACH1 DAP DAPK1 DCAF6 DCAF8L2 DCC DCDC1 DCDC2 DCHS2 DCLK1 DDX10 DDX60 DENND10 DENND3 DEPTOR DERA DFFB DGKB DGKD DGKG DGKI DGLUCY DIAPH2 DIAPH3 DIP2C DIPK1C DIXDC1 DKK2 DKK3 DLC1 DLG2 DLGAP1 DMD DNAH11 DNAH5 DNAH9 DNAI7 DNAJC1 DNAJC13 DNAJC6 DOCK1 DOCK10 DOCK11 DOCK2 DOCK4 DOCK5 DOCK9 DOK5 DOK6 DOT1L DPP10 DPP6 DPY19L1 DPYD DPYS DPYSL2 DPYSL3 DRAM1 DRC8 DRGX DROSHA DSCAM DSCAML1 DST DTNA DUSP10 DUSP6 DYM DYNC1I1 DYSF DYTN E2F7 EBF1 EBF2 EDARADD EEPD1 EFCAB3 EFHC2 EFNA5 EGF EGFLAM EGFR EGLN3 EHBP1 EIF3E EIF4EBP1 EIPR1 ELMO1 ELMOD1 ENOX2 ENPP1 ENTREP2 EPB41L3 EPB41L4A EPHA4 EPHA6 EPHB2 EPS8 ERBB4 ERC2 ERG ERI3 ESR1 ESR2 ESRRB ESRRG ETS1 ETV6 EVC EWSR1 EXPH5 EXT1 FAH FAM120A FAM120C FAM124A FAM135B FAM13C FAM149A FAM167A FAM174B FAM178B FAM184B FAM81A FAM9B FANCA FARP1 FARS2 FBN1 FBN2 FBRSL1 FBXL13 FBXL17 FBXL7 FBXO36 FCMR FGD3 FGD4 FGD6 FGF12 FGF13 FGF14 FGF18 FGFR2 FHIP2A FHIT FHOD3 FIGN FKBP9 FLI1 FLT3 FMN2 FMNL2 FN1 FOXB1 FOXK2 FOXN3 FOXP2 FREM1 FREM2 FRMD4A FRMD4B FRMPD4 FRY FSTL5 FTO FYB2 GAB1 GABRB2 GABRG3 GAD2 GALNT14 GALNT17 GALNT18 GALNT2 GALP GAS7 GATA4 GATB GBP4 GCNT1 GCNT2 GDF7 GFRA1 GJA5 GLDC GLI2 GLI3 GLP2R GLT1D1 GM2A GMDS GMNC GMPS GNA14 GNAI1 GNAL GNAQ GNG12 GNPTAB GNS GOLGA4 GORASP2 GPC3 GPC5 GPC6 GPD2 GPHN GPHRA GPHRB GPM6A GPM6B GPR137B GPR39 GPRIN3 GPT2 GRAMD1B GRAMD1C GRAMD4 GRB10 GREB1 GRHL2 GRIA1 GRID1 GRID2 GRIK4 GRIN2A GRK3 GRK5 GRM8 GSDME GSG1L GTF2A2 GYPC HABP2 HAVCR2 HDAC4 HDAC9 HEATR5B HECW1 HECW2 HEG1 HEPHL1 HERC4 HEXB HHAT HIPK2 HIVEP2 HIVEP3 HJURP HMGA2 HMMR HNF1B HS1BP3 HS3ST3B1 HS3ST4 HS6ST1 HS6ST2 HSPA12A HSPB8 HTR2A HTR2C HTRA1 IFNLR1 IFT43 IGBP1 IGF2BP3 IGF2R IGFBP2 IGSF21 IGSF3 IKZF1 IKZF2 IL1R1 IL1RAPL1 IL1RAPL2 ILDR1 ILDR2 IMPA2 IMPG1 INO80 INPP1 INPP4B INPP5D INSR IPMK IPO5 IQCJ-SCHIP1 IQGAP2 IRAG1 IRF2 IRS1 ITFG1 ITGA1 ITGA8 ITIH2 ITK ITPKC ITPR1 ITPR2 ITPRID1 IYD JADE1 JAG1 JAK1 JAK2 JAKMIP2 JARID2 JCAD JHY KAT2B KATNIP KAZN KCNAB1 KCND2 KCNH5 KCNIP1 KCNIP3 KCNIP4 KCNJ10 KCNJ15 KCNK10 KCNMA1 KCNN2 KCNQ3 KCNQ5 KCNS3 KCNT2 KCNU1 KHDRBS3 KIAA0513 KIAA1217 KIAA1549 KIAA1549L KIF16B KIF19 KIF23 KIF5C KIF6 KIRREL1 KIRREL3 KLB KLHL25 KLHL29 KLHL5 KSR2 L3MBTL3 L3MBTL4 LAMA1 LAMA2 LAMA3 LAMB4 LARGE1 LCLAT1 LDB2 LDLRAD3 LDLRAD4 LGR4 LHFPL3 LHFPL6 LHX8 LIFR LIMA1 LIMCH1 LINGO2 LIPG LMAN1 LMF1 LMO1 LNP1 LNPEP LONP2 LPP LRFN2 LRGUK LRMDA LRP1B LRRFIP1 LRRFIP2 LSAMP LTBP1 LUZP2 LYN LYRM4 MACROD2 MAGEC3 MAGI1 MAGI2 MALL MAML2 MAML3 MAMLD1 MANSC1 MAOA MAOB MAP3K13 MAP3K21 MAP3K4 MAPK4 MARCHF1 MARCHF11 MAST4 MAX MB MB21D2 MBD5 MBNL1 MBP MCC MCF2 MCPH1 MCTP1 MCTS1 MDGA2 MDN1 ME1 MECOM MED12L MED14 MEGF10 MET MFAP3 MFHAS1 MGAM MGAT4A MGAT5 MGLL MICAL2 MID1 MIER1 MKRN1 MLLT3 MMADHC MMP8 MOB1B MOB3B MPPE1 MPPED1 MPPED2 MPRIP MR1 MRO MS4A2 MSI2 MSN MTHFD1L MTTP MTUS1 MTUS2 MUC19 MVB12B MYLK3 MYO10 MYO16 MYO1D MYO1E MYO1H MYO3A MYO3B MYO7B MYOF MYOG MYOM1 MYT1L N4BP1 NAA15 NAAA NAALADL2 NACC2 NADSYN1 NALF1 NAV2 NAV3 NBEA NBEAL1 NCALD NCAM1 NCAM2 NCEH1 NCK2 NCKAP5 NCOA2 NCOA3 NCOA7 NCOR2 NCR2 NDE1 NDRG1 NDUFA10 NEBL NECTIN1 NEDD4L NEK10 NEK6 NELL1 NF2 NFATC2 NFIB NGEF NHSL1 NHSL2 NIBAN1 NIN NINL NIPA1 NKAIN2 NLGN1 NLGN4X NLN NME7 NMRK1 NOL4L NOMO2 NOMO3 NOS1 NOSTRIN NOTCH2 NOTCH3 NOX1 NPAS2 NPAS3 NPL NR1I3 NR2E1 NR3C1 NR3C2 NR5A2 NRDC NRG1 NRG3 NRP1 NRXN1 NRXN3 NSD3 NSG2 NSUN6 NT5DC1 NTM NTN1 NTN4 NTRK2 NUAK1 NUCB2 NUDT5 NUDT7 NUGGC NXN NXNL2 NXPH2 NYAP2 OCA2 ODC1 ONECUT1 ONECUT2 OPCML OPHN1 OPRM1 OR7C1 OSBPL10 OSBPL5 OSBPL6 OVCH2 OXR1 P2RX3 P2RY6 PACRG PADI1 PAK3 PAK5 PALD1 PALLD PALM2AKAP2 PAM PARD3 PARD3B PARP15 PASD1 PAX5 PBLD PCDH15 PCDH19 PCDH7 PCED1B PCNX2 PCSK2 PCSK5 PCYT1B PDE10A PDE1C PDE3A PDE4D PDE9A PDGFD PDLIM5 PDP1 PDZD2 PDZRN3 PDZRN4 PGCKA1 PHACTR1 PHACTR2 PHACTR3 PHACTR4 PHEX PHF13 PHGDH PHKA1 PHKA2 PHKB PHLPP1 PIBF1 PIEZO2 PIGN PIK3C2B PIK3C2G PIK3CA PIP4K2A PIP5K1B PIR PITPNM3 PKD1L1 PKIA PKP2 PKP4 PLA2G4A PLA2G5 PLA2R1 PLAGL1 PLCB1 PLCB4 PLCG2 PLCH1 PLD5 PLEKHA5 PLEKHA6 PLEKHA7 PLEKHG1 PLEKHG7 PLPP3 PLPPR5 PLVAP PLXDC2 PLXNA2 PLXNA4 PMP22 PNLIPRP1 PNPLA4 PNPT1 POC1B POM121C PPARGC1A PPEF1 PPHLN1 PPM1H PPP2R2B PPP2R2C PPP2R5A PRDM15 PRDM16 PRDM2 PREX2 PRIM2 PRIMA1 PRKCA PRKCB PRKCH PRKG1 PRKN PRKX PRMT8 PROM1 PROX1 PRPS2 PRPSAP1 PRR5L PRRG3 PRUNE2 PSAT1 PSD3 PTCH1 PTER PTGFRN PTPN14 PTPRD PTPRE PTPRG PTPRJ PTPRM PTPRO PTPRR PTPRS PTPRT PUDP PXYLP1 PYGB RAB27A RAB2A RAB31 RAB33A RAB3C RAD51B RALGPS1 RALYL RANBP17 RANBP3 RANBP3L RANBP9 RAPGEF4 RAPGEF5 RARB RARRES1 RASEF RASGEF1B RASGRF1 RASGRF2 RASGRP3 RASSF5 RBFOX1 RBFOX3 RBM19 RBM47 RBMS1 RBPJ RBPMS RCAN1 RCAN2 RCC1L RDH13 RDH8 RDX REG4 RELL1 RFLNA RFX8 RGS17 RGS22 RGS3 RGS6 RGS7 RGS7BP RHOBTB1 RHOT1 RHPN2 RIC3 RIMBP2 RIMS1 RIMS2 RIN2 RIN3 RIPOR3 RIT2 RMND1 RNF128 RNF144A RNF150 RNGTT ROBO2 ROR2 RORA RORB RP1 RP1L1 RPL38 RPS6KA2 RS1 RSL1D1 RSPH14 RSPO4 RSU1 RTN4RL2 RTTN RUFY4 RUNX2 RXFP1 RYK RYR2 RYR3 S100Z SALL4 SAMD12 SAMD4A SAMD5 SASH1 SASH3 SASS6 SCAI SCARA5 SCD5 SCEL SCFD1 SCGB2B2 SCIN SCML2 SCN2A SCRN3 SDCCAG8 SDK1 SDK2 SEMA3A SEMA3C SEMA3D SEMA4D SEMA5B SEMA6D SEPTIN6 SERINC5 SERPINA1 SERPINE2 SETBP1 SETD7 SEZ6L SFMBT2 SFXN1 SGCD SGCG SGCZ SGIP1 SGK1 SGMS1 SH2D4A SH3BP4 SH3D19 SH3GL2 SH3KBP1 SH3PXD2B SH3RF3 SH3TC1 SH3TC2 SHANK2 SHC3 SHC4 SHISA9 SHISAL1 SHROOM2 SHROOM3 SHTN1 SIAE SIAH1 SIAH2 SIDT1 SIGLEC12 SIPA1L1 SIRPA SKAP2 SLAMF8 SLC10A7 SLC11A1 SLC12A1 SLC12A8 SLC14A2 SLC15A1 SLC15A4 SLC16A12 SLC18A2 SLC1A2 SLC23A2 SLC24A3 SLC24A5 SLC25A15 SLC25A18 SLC25A21 SLC25A53 SLC26A2 SLC26A7 SLC2A12 SLC2A9 SLC35B4 SLC35F1 SLC35F2 SLC35F3 SLC35F4 SLC35G1 SLC37A3 SLC38A1 SLC39A11 SLC44A1 SLC44A3 SLC4A4 SLC4A7 SLC7A1 SLC7A13 SLC7A2 SLC9A3 SLC9A4 SLC9A7 SLCO2B1 SLCO3A1 SLCO5A1 SLIT1 SLIT2 SLIT3 SLX4 SMARCA2 SMARCAL1 SMOC2 SND1 SNTB1 SNX18 SNX31 SNX9 SORBS1 SORBS2 SORCS1 SORCS2 SORCS3 SOX5 SOX6 SOX7 SPAG16 SPDYE21 SPG7 SPHKAP SPIDR SPIRE1 SPMIP9 SPTB SPTBN1 SPTLC2 SRGAP1 SRPK2 SRSF11 SS18 SSPN SSR1 SSU72 SSUH2 ST18 ST3GAL1 ST3GAL5 ST3GAL6 ST6GAL2 ST6GALNAC3 STAG2 STAM2 STARD7 STEAP1B STEAP3 STEEP1 STIM2 STK3 STK31 STK32A STK32B STK35 STK39 STMN4 STON2 STOX2 STRBP STRN STS STX8 SUCLG2 SUGCT SULF1 SUMO1 SUSD1 SVIL SVOPL SYBU SYN3 SYNDIG1 SYNE1 SYNE2 SYNPO2 SYNRG SYT13 SYT16 SYT17 TAB2 TAB3 TACC2 TAF4B TAF5L TAFA4 TANC1 TARS2 TASL TASP1 TBC1D1 TBC1D31 TBC1D5 TBC1D8 TBL1X TBL1Y TBPL2 TCEAL2 TCERG1L TCF12 TCF20 TCF3 TCF4 TCF7L1 TCF7L2 TCTN2 TEC TECTB TENM1 TENM2 TENM3 TENM4 TENT4A TERT TET1 TFCP2L1 TG TGFBR3 THNSL2 THOC3 THRB THSD7B TIAM1 TIAM2 TIMM21 TIMP2 TK2 TLE1 TLE4 TLK2 TLL2 TLN2 TMC1 TMC2 TMEM100 TMEM131L TMEM132B TMEM132C TMEM132D TMEM150C TMEM164 TMEM169 TMEM178B TMEM213 TMEM232 TMEM245 TMEM255A TMEM45A TMEM47 TMEM52B TMEM63C TMTC1 TMTC2 TMTC4 TNFRSF9 TNIK TNIP1 TNN TNPO1 TNR TNRC6A TNS1 TNS3 TOGARAM2 TOX TOX2 TOX3 TP53BP2 TP63 TPRG1 TRAK1 TRAM2 TRAPPC9 TREM2 TRERF1 TRIB1 TRIM59 TRIO TRIP10 TRMT2B TRPC5 TRPM3 TRPM6 TSC22D3 TSHZ1 TSHZ2 TSHZ3 TSNARE1 TSPAN13 TSPAN14 TSPAN15 TSPAN18 TSPAN2 TSPOAP1 TTC21A TTC39B TTC39C TTC6 TTF1 TTI2 TTLL9 TTN TUBA3E TWIST1 TXNDC8 TXNRD2 UBASH3B UBE2E3 UBE3D UEVLD UGT3A2 ULK4 UMODL1 UNC13C UNC5C UNC5D UPP2 USP12 USP28 UTRN UXS1 VANGL1 VAT1L VAV2 VAV3 VIT VPS13B VPS41 VPS8 VTA1 VTI1A WAPL WDFY4 WDR64 WDR7 WNT3A WWC1 WWC3 WWOX WWTR1 XKR4 XKR5 XYLT1 YAE1 YBX3 YJU2 YPEL2 ZBTB16 ZBTB20 ZBTB7C ZC3HAV1 ZDHHC14 ZDHHC6 ZEB2 ZFAT ZFHX3 ZFP64 ZFPM2 ZHX2 ZMIZ1 ZMYND8 ZNF157 ZNF169 ZNF185 ZNF248 ZNF28 ZNF322 ZNF366 ZNF385B ZNF385D ZNF407 ZNF41 ZNF423 ZNF521 ZNF536 ZNF638 ZNF674 ZNF679 ZNF704 ZNF827 ZP1

Column: mmc5.xlsx-DMRs_Undiffvs4C-Unnamed_13
Genes (194): AACS ACTN1 ADAMTS1 ADCY4 ADIPOQ AFF3 AHI1 ANK2 ANKDD1B ANKRD55 ANO2 ANO6 APOH ARHGAP32 ARHGEF10L ARID4A ARL14EPL ARMC3 ARSL ATP10A ATP11A B3GNT2 BCOR BLVRA BTK C13orf42 C3orf49 CA5B CACNA1D CAMK1D CC2D2A CCL20 CCNI2 CCZ1B CD226 CD44 CDH5 CHD7 CIRSR CLIC5 CNKSR3 COL4A5 COL6A3 CORO2B CPVL CUEDC1 CYTIP DDX25 DGKD DGKG DOCK2 DPYS DROSHA DST E2F7 ESRRB EWSR1 EXOC6 FAH FAM149A FBXO9 FGGY FLT3 FN1 FOXB1 FOXP1 FREM1 FRMD4A FTO FYB2 GABRP GARIN3 GATB GLDC GLI3 GNPTAB GNS GPHN GPR39 GRAMD1B HDAC4 HDAC8 HSPB8 INO80 INSYN2A IPO5 IRAG1 ITIH2 ITPR2 KCNMA1 L3MBTL3 L3MBTL4 LAMA1 LAMB4 LMAN1 LMF1 LNPEP LONP2 MCTS1 MED17 MICAL2 MPRIP MTHFD1L MTUS1 MUC19 MYO10 MYOG MYOM1 NADSYN1 NCAM1 NEDD4L NHSL2 NOX1 NR1I3 NSUN6 NUDT5 OVCH2 P2RX3 PCDHGC3 PITPNM3 PKP2 PLCG2 PPEF1 PPM1H PRKCB PRKCH PSD3 PTPRB RAB3C RANBP3 RASGRF2 RDH13 RDH8 RGS3 ROR2 RP1L1 RUFY4 SCFD1 SERPINA1 SGK1 SH2D1A SH3TC1 SIGLEC12 SLAMF8 SLC11A1 SLC38A1 SLC43A3 SLC44A3 SLC4A7 SMARCA2 SMARCAL1 SPDYE21 SPG7 SRPK2 SRSF11 ST3GAL5 STARD13 STON2 SYBU TANC1 TBC1D1 TCF4 TERT THAP3 THNSL2 TIA1 TLE1 TMEM209 TMEM86A TMTC4 TNN TOX2 TPRG1 TREM2 TRIB1 TSPAN14 TSPOAP1 TTC39C TTN USP28 USP7 UTRN VTCN1 WDFY4 WIPF1 WWC1 YBX3 ZBTB16 ZBTB20 ZNF185 ZNF28 ZNF385B ZNF638 ZP1

Column: mmc10.xlsx-DMRs_UndiffvsUndiff-Unnamed_11
Genes (19): ANKRD33B ANO9 AR ARHGAP6 BRWD3 CCDC200 EDA F8 FAM120C FOXK1 HEPH HSPBAP1 MXRA5 NEXMIF NXF3 PCDH11X RAB33A REPS2 ZDHHC15

Column: mmc10.xlsx-DMRs_DiffvsDiff-Unnamed_11
Genes (26): ADARB2 AMER1 AR ARHGAP33 ARHGAP6 CCDC200 DACH2 DIAPH2 DMD EDA GPC3 IL1RAPL2 MAGEC3 NBDY NBPF1 NEXMIF NHSL2 PCDH11X PUDP REPS2 RGPD2 RGPD4 SPIN2A TAB3 VPS37D ZAN

Column: mmc11.xlsx-CZ_DMRs_Gene_regulatory_regions-Table_S10_List_of_genes_with_a_promoter_TSS_or_flanking_region_within_the_cryptozoospermic_DMR_comparisons
Genes (70): ACSL4 ADAMTS17 ADARB2 AFF2 ANKRD33B ANO9 ARHGAP6 ARHGEF9 ARSF ATP7A CCBE1 CHIC1 COL23A1 CT47A10 CT47A6 DCAF12L1 DCX DIAPH2 DMD DOCK11 F8 FAM135A FAM135B FAT3 FBXO42 FGF13 FOXK1 FTO GK GPS2 GRIA3 HDX HEPH IL1RAPL2 IRF5 KDM6A KRABD4 LONRF1 MAG MTM1 MTMR8 NAA10 NBDY NEXMIF NKAP NOL4L OPHN1 OPN1LW PLAC1 POF1B RAB9B RALYL REPS2 RFC2 RMND5A SH3BGRL SLC9A9 SYTL4 TAB3 TAMALIN TEX11 TRIM42 UPRT WNK3 XIAP YIPF6 ZBTB7A ZC4H2 ZDHHC15 ZNF185
